Source: Rummagene, which extracts columns of genes from supplementary tables. Genes are given as human symbols even where the study used another organism, and not in the table's order.

Genes (6): EFNB2, EPHB4, GJA4, GJA5, HEY2, NR2F2
Column: v1.xml-Table_1-Name

Paper: PMC8675434
